Gene lists read by software from the paper's tables and supplementary files (Rummagene). Names were converted to human gene symbols, whatever the organism studied; row order is not kept.

Genes (8): CXCL10, IL10, IL5, CXCL9, IL4, IL6, IL2, CCL3
Column: cei0179-0466.nxml--Unnamed_0
Caption: profile in plasma samples from our cohort of CHB children and healthy controls (Table **2**)  Mean value of cytokine concentration ± standard error of the mean in children with chronic hepatitis B (CHB) and healthy controlsIFN-γIFN-αTNF-αTNF-βIL-10IL-12IL-8IL-6IL-4IL-5IL-2IL-1βCCL3CXCL9CXCL10

Paper: PMC4337679
